Gene lists read by software from the paper's tables and supplementary files (Rummagene). Names were converted to human gene symbols, whatever the organism studied; row order is not kept.

Genes (203): ACE ACE2 ADGRL4 AGER AGT AGTR2 AHNAK ALB ALOX5 ATP1B1 BCL2L14 BHMT BMP2 BRDT BTK BUB1B-PAK6 C10orf105 C10orf90 C18orf63 C5AR1 CALHM3 CARD11 CAT CCDC86 CCHCR1 CCL2 CCL20 CCL26 CCL7 CCR3 CCRL2 CD93 CFTR CHI3L1 CHODL CHPF2 CLEC4M CNDP1 CPA3 CSTL1 CTLA4 CXCL10 CXCL2 CXCL3 CXCL9 CYP4F11 DCDC2C DDX55 DIPK1C DLK2 DPP4 DYNLRB2 ECRG4 EDN1 EFNA2 ELAVL2 EMP1 ENPP2 ENPP6 ENTREP2 EPO ERG ERVFRD-1 F11 F2 FAM114A1 FAM81A FAT1 FCGR3A FKBP10 FPR1 FRMPD3 FURIN G6PD GALNT13 GARIN2 GCNT3 GDF15 GGH GP9 GPM6A GPT GRIA1 GRIN3B HMOX1 HOATZ HPSE2 HS6ST2 HSPA5 HYOU1 IFNG IFNL1 IL13 IL17A IL2RA IL33 IL37 IL6 INSC IRF7 ISG15 ITGAV KCNQ2 KISS1R KLF15 KLF2 KPNA2 LAG3 LCN2 LDHA LIFR LMNB1 LMNB2 LPA LRRC2 MAL MAP10 MARCO MB MELK MIF MMP1 MMP12 MMP3 MMS22L MTNR1A MUC2 MUC5AC MYOM2 MYOZ3 NAALADL2 NFASC NPR3 NPTX1 NRG1 NTM NTRK3 NUP62CL OAS1 OAS3 OLR1 OR51E2 OSMR P2RY14 PAK6 PDCD1 PDZD2 PF4 PLAU PLCE1 PLOD2 POU2AF1 POU2AF3 PPM1H PRF1 PROK2 PTX3 RASIP1 RBMS3 RFLNA RGS22 RNF182 S100A12 SAA1 SALL1 SCGB1A1 SDK1 SELP SERPING1 SERTM1 SFTPC SFTPD SH3GL2 SIGLEC1 SLC6A4 SLCO4C1 SOCS3 SOX5 SPOCK2 SPP1 ST18 STEAP1B STK32A TARS2 TCF3 TEK THPO TLR4 TLR8 TMPRSS15 TMPRSS4 TNFRSF13C TNNI1 TNNI3 TRIM59 TRPA1 TRPV1 UGDH VWF XDH XIRP2 ZIC5 ZNF423
Column: 12885_2022_9763_MOESM2_ESM.xls-Sheet1-Intersection_of_LUAD_DEG_and_COVID-19-related_genes
Caption: We identified 9998 DEGs from the LUAD transcriptome profiling in the TCGA database (Fig. **2**)  Additional file 2. Intersection genes of LUAD DEGs and COVID-19-related genes

Genes (37): AGER BTK CAT CCL20 CFTR CPA3 ERG F2 FURIN GDF15 GRIA1 HPSE2 IL33 KLF15 KPNA2 LDHA LIFR LMNB1 LMNB2 MAL MELK MIF MUC2 NTRK3 NUP62CL OAS3 P2RY14 PLOD2 POU2AF1 RFLNA SDK1 SFTPC SFTPD STK32A TRIM59 TRPA1 ZIC5
Column: 12885_2022_9763_MOESM3_ESM.xls-Sheet1-Univariate_Cox_proportional_hazards_regression_analysis_of_the_intersecting_genes_of_COVID-19_and_LUAD
Caption: and gene expression profiles. Then, the Cox proportional hazards analyses were performed on the 2**3**  Additional file 3. Univariate Cox proportional hazards regression analysis of the intersecting genes of COVID-19 and LUAD

Genes (7): BTK CCL20 FURIN LDHA SDK1 TRPA1 ZIC5
Column: 12885_2022_Article_9763.nxml--Symbol
Caption: and gene expression profiles. Then, the Cox proportional hazards analyses were performed on the **2**  Multivariate Cox proportional hazards regression analysisBTKCCL20FURINLDHATRPA1ZIC5SDK1

Genes (881): AADAT AAK1 ABO ACACA ACAD9 ACE ACE2 ACSL1 ACYP2 ADAM17 ADAM9 ADAMTS13 ADAMTSL1 ADAT3 ADD2 ADGRL4 ADIPOQ ADM ADM5 AGER AGT AGTR2 AHNAK AHR AKAP8 AKAP8L AKT1 ALB ALDH16A1 ALG11 ALG12 ALG5 ALOX5 ANGPT2 ANKLE2 ANKRD6 ANO3 ANO6 ANPEP ANXA2 ANXA5 AP2M1 AP3B1 AP3M1 APBA3 APOE APOL1 AR ARHGAP45 ARID3A ARL4A ARL6IP6 AS3MT ASB3 ASIC2 ASRGL1 ATE1 ATF4 ATG13 ATG14 ATP13A3 ATP1B1 ATP6AP1 ATP6V0A2 ATP6V1D ATXN7L3B AVP AVPR1A AXL B2M BAX BCL2 BCL2L14 BDKRB1 BECN1 BHMT BMAL1 BMP2 BRD1 BRD4 BRDT BRWD3 BSG BTG4 BTK BUB1B-PAK6 C10orf105 C10orf90 C18orf63 C19orf44 C2CD4C C5 C5AR1 C9orf72 CABP1 CALCA CALHM2 CALHM3 CARD11 CASD1 CAT CCDC171 CCDC172 CCDC86 CCHCR1 CCL11 CCL17 CCL2 CCL20 CCL26 CCL3 CCL4 CCL5 CCL7 CCR1 CCR2 CCR3 CCR5 CCR6 CCR9 CCRL2 CD14 CD163 CD209 CD274 CD4 CD40LG CD81 CD8A CD93 CD99 CDC37 CDH4 CEP135 CEP250 CEP97 CFAP92 CFTR CHAT CHERP CHI3L1 CHKB CHLSN CHODL CHPF2 CHRAC1 CHRFAM7A CHST3 CIRBP CLCC1 CLCN6 CLEC4M CLYBL CNBP CNDP1 CNR2 CNTRL COMT COPG1 COPRS COQ8B COX6C CPA3 CPQ CPS1 CRP CSF2 CSMD1 CSNK2A2 CST3 CST9 CSTL1 CTLA4 CTSL CXCL1 CXCL10 CXCL2 CXCL3 CXCL5 CXCL8 CXCL9 CXCR6 CYB5A CYP4F11 CYTH2 DAB1 DAGLA DAZAP1 DBH DBX2 DCDC2C DCPH1 DCTN1 DDX55 DEFA1 DHX37 DIPK1C DKKL1 DLGAP2 DLK2 DNAJC11 DNMT1 DOCK6 DPP4 DPP9 DPYSL3 DUSP29 DYNLRB2 EAPP ECHDC3 ECRG4 EDAR EDEM3 EDN1 EFNA2 EGFR EIF2B1 EIF3G EIF4E2 EIF4H ELANE ELAVL2 EML3 EMP1 ENPEP ENPP2 ENPP6 ENTREP2 EPHA7 EPO ERC1 ERG ERI3 ERLEC1 ERP44 ERVFRD-1 ERVW-1 ESM1 EYA1 F11 F2 F3 FABP2 FAM114A1 FAM13A FAM177A1 FAM81A FAM8A1 FAS FASN FAT1 FBXL12 FCGR1A FCGR3A FGA FHIP1A FKBP10 FKRP FLT1 FNDC5 FPR1 FREM2 FRMD7 FRMPD3 FTL FURIN FXYD4 FYCO1 G3BP1 G3BP2 G6PD GALNT13 GALNTL6 GARIN2 GAS7 GATB GBA3 GC GCNT3 GDF15 GFPT2 GGH GIGYF2 GLIS3 GNA12 GOLGA3 GOLGA7 GOLGB1 GOLPH3 GP9 GPHN GPM6A GPR20 GPT GPX4 GRIA1 GRIN2B GRIN3B GRM7 GRM8 GRWD1 GSG1L2 GSTM1 GSTT1 GTF2F2 GTF2H3 GUCY2F GZF1 GZMA H2AC18 HAVCR2 HDAC10 HECTD1 HIF1A HIP1 HLA-A HLA-B HLA-C HLA-DRB1 HLA-G HMCES HMGB1 HMGCR HMGN5 HMOX1 HOATZ HOMER1 HP HPSE2 HRH4 HS3ST4 HS6ST2 HSD11B1L HSD17B14 HSD17B4 HSPA5 HYCC1 HYOU1 ICAM1 ICAM3 ICAM4 ICAM5 ICOSLG IDO1 IFI44 IFIH1 IFITM3 IFNA1 IFNA2 IFNAR1 IFNAR2 IFNB1 IFNG IFNL1 IFNL2 IFNL4 IGHMBP2 IL10 IL10RB IL13 IL17A IL17RA IL18 IL1A IL1B IL1RAPL1 IL2 IL2RA IL33 IL37 IL4 IL5 IL6 IL6R IL7 ILF3 IMMP2L INPP5E INS INSC INTS4 IQCE IQGAP2 IRF2 IRF3 IRF7 IRF9 IRS1 ISG15 ISY1 ITGA9 ITGAM ITGAV ITGB3 ITK JADE2 JAK1 JMY KAT6B KBTBD11 KBTBD8 KCNQ2 KDELR1 KDM4A KDM4B KISS1R KLF15 KLF2 KLRC1 KLRC2 KNG1 KPNA2 KRI1 LAG3 LAMP2 LCE2A LCE2B LCN2 LDHA LDLRAD3 LEP LGALS3 LGALS9 LIAS LIFR LMAN2 LMF2 LMNB1 LMNB2 LMO3 LPA LRP1B LRRC2 LRRFIP2 LUZP2 LY6E LZTFL1 MADCAM1 MAF MAFB MAGI2 MAL MALRD1 MAP10 MAP2 MAPK12 MARCO MAS1 MAVS MB MBD2 MBD4 MBL2 MBP MCUB MDM2 MDN1 MED16 MED22 MED25 MED26 MELK MEX3D MIDN MIER2 MIF MISP MLC1 MLEC MMP1 MMP12 MMP3 MMS22L MON2 MPO MTA2 MTCH1 MTHFR MTM1 MTNR1A MTOR MUC1 MUC2 MUC5AC MYCBP2 MYD88 MYDGF MYH4 MYL12BP2 MYO1E MYO1F MYOM2 MYOZ3 MYRIP MYT1L N4BP2 NAALADL2 NACC2 NAPB NARS2 NBEAL2 NCAM1 NCAPH2 NCOR2 NDST4 NEDD1 NEK9 NELL2 NEU1 NEU4 NEURL1 NFASC NFE2L2 NFKBIZ NIN NKAIN2 NLRP3 NOC3L NOS3 NPPB NPR3 NPTX1 NRG1 NRP1 NRP2 NSUN3 NTM NTPCR NTRK3 NUCB1 NUP107 NUP214 NUP62CL NUP98 NXT1 NYAP2 OAS1 OAS2 OAS3 OBP2B OLR1 OR10H2 OR10H3 OR10H4 OR10H5 OR51E2 OSMR P2RX7 P2RY14 PABPC4 PAFAH1B1 PAK6 PALM PALS1 PAPPA PARP14 PCBP3 PCNT PDCD1 PDE4DIP PDHX PDS5A PDZD2 PEG10 PF4 PIEZO2 PIH1D1 PIK3C2A PIK3C3 PIK3R1 PITRM1 PLA2G2A PLA2G7 PLAU PLAUR PLCE1 PLCL2 PLD3 PLEKHA4 PLG PLOD2 PLXNB2 PMPCA PMPCB PMS2 PNPLA3 POC5 POLD3 POLK POMZP3 POU2AF1 POU2AF3 PPAN PPM1H PPP2R3C PPP2R5E PRF1 PRMT6 PROK2 PRORP PRR12 PRSS48 PSMA6 PSMD1 PSMD11 PSME3 PTBP1 PTCH1 PTGDR2 PTOV1 PTP4A3 PTPRE PTPRR PTPRS PTX3 PVR QSOX2 QTRT1 RAB11FIP4 RAB14 RAB1A RAB2A RAB43 RAB7A RAB8A RABL2B RAE1 RAF1 RAP1GDS1 RAP2C RASIP1 RAVER1 RB1CC1 RBFOX1 RBM10 RBM15 RBMS3 RCVRN REEP5 REN RFC1 RFLNA RFX3 RFX4 RGPD3 RGS22 RHOF RIC8B RIGI RIOX2 RIPK1 RMND1 RNASEL RNF182 RNF213 ROBO1 RPL13A RPL18 RPL36 RPL7A RPL9 RPS11 RPS15 RRAGD RSAD1 RTN4 RYBP S100A12 S100A8 S100A9 S1PR2 SAA1 SACM1L SAFB SAFB2 SALL1 SBNO2 SCAF1 SCARB1 SCCPDH SCGB1A1 SCGB2A1 SCUBE2 SDC1 SDCBP SDK1 SELENOO SELENOS SELL SELP SERPINA1 SERPINC1 SERPING1 SERTM1 SETD1B SFTPB SFTPC SFTPD SGCE SH3BGRL SH3D19 SH3GL1 SH3GL2 SHANK2 SI SIGLEC1 SIGMAR1 SIL1 SIN3B SIRT3 SIRT5 SKP1 SLC19A1 SLC30A10 SLC35E3 SLC35F1 SLC35G1 SLC6A15 SLC6A19 SLC6A20 SLC6A4 SLCO4C1 SLITRK4 SMARCA4 SMIM14 SMIM7 SMN1 SMOC2 SNAP29 SNRNP70 SNX19 SOCS1 SOCS3 SOD3 SOX5 SPART SPMIP2 SPOCK2 SPP1 SRD5A2 SREBF2 ST18 STAT1 STAT3 STEAP1B STING1 STK26 STK32A STX17 STX18 STX6 STX7 SURF1 SURF2 SURF6 SV2C SWSAP1 SYDE1 SYT1 SYT4 TAF5 TAMM41 TARS2 TAS2R1 TAS2R38 TBC1D5 TBC1D8 TBC1D8B TBK1 TBL1XR1 TCF3 TCF7L2 TCTN2 TEK TFDP3 TGFB1 THBS3 THPO TICAM1 TIMM10B TIMM29 TK2 TLR2 TLR3 TLR4 TLR7 TLR8 TMEM120B TMEM170B TMEM178B TMEM196 TMEM259 TMPO TMPRSS15 TMPRSS2 TMPRSS4 TMTC1 TNF TNFRSF13C TNFRSF1A TNFRSF1B TNFSF14 TNNI1 TNNI3 TNNT2 TOMM7 TOMM70 TOR1A TPM4 TRA2A TRAPPC9 TREM1 TREM2 TRIM44 TRIM59 TRIP4 TRPA1 TRPV1 TSLIG3A TSPAN11 TSPYL5 TTC27 TTR TUBGCP6 TUT1 TYK2 UBAC1 UBC UBE2L6 UGDH UGGT2 ULK1 UNC13D UNC5D UNC80 USP13 USP26 UXS1 VAMP8 VCL VCX2 VDR VEGFA VKORC1 VPS11 VPS13B VPS16 VPS18 VPS33A VPS39 VPS41 VWF WDR18 WDR19 WIZ XCR1 XDH XIRP2 XK XTBD1 YIPF2 YJU2 ZBED4 ZBTB11 ZBTB2 ZC3HAV1 ZDBF2 ZDHHC5 ZGLP1 ZIC5 ZNF121 ZNF236 ZNF266 ZNF423 ZNF426 ZNF496 ZNF559 ZNF561 ZNF562 ZNF699 ZNF846
Column: 12885_2022_9763_MOESM1_ESM.xls-Sheet1-Genes_related_to_COVID-19
Caption: from the LUAD transcriptome profiling in the TCGA database (Fig. 2A). Then, we collected **1**  Additional file 1. Genes related to COVID-19

Paper: PMC9214478
